Source: Rummagene, which extracts columns of genes from supplementary tables. Genes are given as human symbols even where the study used another organism, and not in the table's order.

Genes (16): ADAM12, ADAM17, ADAM28, APC, BAMBI, CDH1, CERS2, COL1A2, FGB, NID2, PFN1, PIK3CA, PLCG1, PRKCI, RIN1, VEGFA
Column: CG-13-395.pdf-4-Symbol_s

Genes (14): ADIRF, CYP1B1, ERCC1, GSTM1, GSTP1, GSTT1, HDAC6, LRG1, MTHFR, SERPINA1, SIRT2, SLC35A2, TIMP3, VIM
Column: CG-13-395.pdf-5-Symbol_s

Genes (20): AKT1, BCL2, CDK6, CREB1, CTNNB1, E2F3, ERBB3, FGFR3, FZD4, GALNT1, MAP2K1, MSH2, PTEN, SOX4, TIMP3, TNFSF10, TP53, TPM1, YES1, ZEB1
Column: CG-13-395.pdf-9-Target_s

Paper: PMC3401896
